Gene lists read by software from the paper's tables and supplementary files (Rummagene). Names were converted to human gene symbols, whatever the organism studied; row order is not kept.

Genes (9): CXCL6, CXCL8, CXCL1, CD163, PRG4, DEFB4A, IL17A, CALCB, RELA
Column: pone.0142622.s001.docx-0-Gene; pone.0142622.s003.docx-0-Gene
Caption: Real Time PCR instrument with total reaction volumes of 20μl. Forward and reverse primers (**S1 Table**)  Sequences of primer pairs used in RT-PCR analysis.(DOCX)  Click here for additional data file

Paper: PMC4642978
